Paper: PMC12729077
Source: Rummagene, which extracts columns of genes from supplementary tables. Genes are given as human symbols even where the study used another organism, and not in the table's order.

Column: Table_1.DOCX-1-Gene
Genes (5): ALDH3A1, AQP7, MUC4, NPIPA5, PRB2

Column: Table_1.DOCX-2-Gene
Genes (31): ACOXL, AEBP2, ARHGAP25, ATF7, CD53, CPSF6, CYP19A1, DMXL2, EBI3, FAM149A, FBXW7, FCGR2A, GABRB2, GCFC2, GMPS, HOXC9, LIMK2, LRRC28, MAGEB16, MMP3, MUC19, OR2T27, PATZ1, PIK3IP1, PRSS3, RIOK2, SCN11A, SLC18A2, TANGO6, TBPL2, THUMPD3

Column: Table_1.DOCX-5-Gene
Genes (44): ADIPOQ, APOA2, BACE2, CAPN10, CDKAL1, CDKN2B, COBLL1, DIO2, DPYD, ENPP1, FABP6, FANCA, FASN, FSCN3, G6PC2, GCK, GCKR, GLIS3, GPI, IDE, IFT140, IGF2BP2, IRS1, KCNJ1, KCNQ1, LPIN2, LRBA, MAGEB16, MTNR1B, NFKB1, NOTCH2, PMM2, PNPLA3, PPARG, PPARGC1A, PPARGC1B, RARRES2, RREB1, SLC4A2, TCF7L2, TET2, TSHR, UCP2, ZZEF1
